Paper: PMC8927295
Source: Rummagene, which extracts columns of genes from supplementary tables. Genes are given as human symbols even where the study used another organism, and not in the table's order.

Column: Table_1.XLSX-S1-Normalized_counts-Unnamed_4
Caption: in the same biological processes. Therefore, GO analysis was performed on circ_Satb1 co-expressed transcripts (**Supplementary Table 7**)  GO analysis of mRNA transcripts co-expressed with circ_Satb1 in the hippocampus. GO analysis was performed using the GOrilla interface. The background list included all correlated transcripts (genes) whereas the target list included all transcripts (genes) found to be most strongly co-expressed with circ_Satb1 and among each other. P-value < 0.01 was set as a threshold for the GOrilla analysis. Enrichment was calculated as −log2P-value and used in the graphical representation (GO, gene ontology; FDR, false discovery rate)  Click here for additional data file
Genes (243): GBP3, LRRC8A, PEX1, UNC79, CPSF6, VAMP2, CSMD1, ARSG, OR13C8, MAB21L1, ADARB2, NECTIN1, EPM2A, ZCWPW2, ACMSD, TVP23A, PCM1, ARID1A, SHC3, BCCIP, GALNT18, NBPF20, MRPS14, TM7SF3, TFIP11, SCN2A, EMP1, PCLO, TRIM9, TIMP4, TPD52L1, CHN1, CPEB2, OPRM1, ANKRD13A, SYCP2, NALCN, CDKL5, ACTA2, SLC25A18, PPP2R2B, ENG, EIF3D, PDE8B, TMEM50B, CLDND1, KCNJ13, DEPDC4, PLXND1, APOBEC2, STXBP5L, GABRB3, PLN, FBXO45, PPP1R12C, FGF14, NTM, LYG2, SH2D4A, NMT2, RYK, CACNB2, HGS, USP34, NOL7, PPP1R3D, PDZRN4, ZNF780A, C4BPA, NEK9, HDLBP, MMP23B, MAMDC2, SPDYA, ADAR, ZNF470, IFIT3, TTN, PSD3, LAMA2, CAMK2D, ZER1, NCKIPSD, PLCB1, MOBP, RNF187, REDIC1, FN1, WASF1, ASIC2, NEFM, BLCAP, TSC1, ACLY, GRB2, SNRNP70, VPS16, QKI, MGMT, CPD, ACAD11, DPYSL2, SPOCK1, KIF3C, CALM3, CLCC1, ZC3H14, MYO1D, KCTD4, ANGPTL3, POU5F1B, CPQ, ITGA9, ICE1, FREM3, TECPR2, RBBP4, PPP2R3A, DOCK1, THUMPD2, VPS13C, IFIT2, GSN, RYR2, TUB, SMC6, PSMG2, FANCA, DDHD2, PRKCA, PER2, NT5C3A, CALM1, FAM177A1, PPFIA1, USP49, RAPH1, OSGEPL1, SERHL2, LDHAL6B, AZI2, SOCS6, PAPPA, HERC6, TATDN3, MACIR, BCL7B, SHISA7, REEP5, RSPH14, SPTBN1, LCA5, KIAA1586, HAPSTR1, CAMTA1, MAP1B, VRK2, MON2, DROSHA, IDI1, COX20, ABCB1, SYN3, OR6V1, AKT3, GPD1L, TMOD2, KIF1A, GRIA4, PPP1CB, ATP6V0D1, PALLD, NACC1, SMYD3, GRIA1, OSBPL6, LYRM4, ZIM2, TSPYL2, LINGO2, PLP1, TNRC6B, ZNF562, SLC22A24, EDNRA, RBP2, P2RY12, RREB1, CEBPZ, CLASP2, CAPS2, ANK2, PAQR3, ATP13A5, PBOV1, FBXL5, MYO9B, POLR1C, DRC5, ZNF483, PLPP4, ATP8A1, GBP1, SEZ6L, ZNF780B, C3orf49, TTYH1, GFAP, PCDH9, MORC3, RYBP, PDE3B, PRKN, DLEU7, MBP, CYB561D1, NTRK2, SLC25A44, RUNX2, SMURF1, NME9, CRPPA, SLC22A25, INPP4A, LIPC, WDR7, EEF2, KIF11, FSHR, ZMAT3, TGOLN2, KLHL5, MPHOSPH10, DLGAP2, FRMD4A, LRRC55, SLC1A2, ZFP90, KATNAL2, SLC38A2, SLC14A2, ZNF689, PAFAH1B1

Column: Table_1.XLSX-S7-GO_analysis-Gene_set
Genes (37): CLSTN3, PTPRT, TTR, SYNGR1, CPLX1, CCK, MAPK13, NDUFS2, PRKAR1B, CALY, SLC13A4, KIAA1549L, PARM1, PIANP, LINGO1, RPH3A, GABBR2, INA, NGEF, BCL7A, CPNE5, ATCAY, DIRAS2, RXFP1, CPNE9, TESPA1, ADCY1, PCDH11X, ADCYAP1, KCNJ4, NRGN, KCNB1, VSTM2L, MLIP, TMEM268, SERPINF1, SATB2
